Paper: PMC7225283
Gene lists read by software from the paper's tables and supplementary files (Rummagene). Names were converted to human gene symbols, whatever the organism studied; row order is not kept.

Column: fcimb-10-00216.nxml--Target_PRRs
Caption: TLR7, TLR8, TLR9, and STING; four clinical trials have been registered for HIV-1 treatment (**Table 1**)  Selected pattern-recognition receptor agonists investigated in clinical trials for HIV, Hepatitis B/C, or cancer treatmentTLR7TLR8TLR9RIG-ISTING
Genes (5): RIGI STING1 TLR7 TLR8 TLR9
